Paper: PMC11525139
Source: Rummagene, which extracts columns of genes from supplementary tables. Genes are given as human symbols even where the study used another organism, and not in the table's order.

Column: mmc1.docx-1-Gene
Genes (12): GUSB, JAG1, LFNG, NOTCH3, PUM1, TP53, MFNG, RFNG, GAPDH, CDKN1A, CDKN2A, NOTCH2
